Paper: PMC12518510
Gene lists read by software from the paper's tables and supplementary files (Rummagene). Names were converted to human gene symbols, whatever the organism studied; row order is not kept.

Column: 41467_2025_64106_MOESM5_ESM.xlsx-human_T_marker-gene
Genes (617): AAMDC, ACAP1, ADAR, ADGRE5, ADGRG1, ADIRF, ADRB2, AHI1, AHNAK, AKAP9, AKNA, ALDH2, ALDH3A2, ALDH9A1, ANKRD11, ANXA1, ANXA2, ANXA4, ANXA5, ANXA8, ANXA8L1, APOBEC3G, APOE, APOL6, APRT, AQP3, AREG, ARF5, ARGLU1, ARL2, ARL4C, ARL4D, ARPC1A, ASAH1, ASPM, ATP13A3, ATP1B1, ATP5F1A, ATP5ME, ATP5PD, ATP5PO, ATP8B4, ATRX, B3GNT7, BATF, BATF3, BBOX1, BLVRB, BRI3, BST2, BTF3, C12orf57, C19orf33, C1orf21, C6orf132, CA2, CACYBP, CALML3, CALML5, CAPG, CAPNS2, CARD16, CASP14, CAV1, CAV2, CBLB, CBR1, CCDC3, CCDC6, CCL20, CCL27, CCL3, CCL3L1, CCL4, CCL4L2, CCL5, CCND1, CCND2, CD226, CD27, CD4, CD40LG, CD55, CD63, CD69, CD7, CD74, CD8A, CD9, CD96, CDK6, CENPF, CENPP, CFAP68, CFLAR, CHN1, CHP2, CKB, CLDN1, CLEC2A, CLTB, CMTM7, COMT, CORO1B, COXFA4L2, CRABP2, CREBZF, CRIP2, CRTAM, CRYAB, CST3, CST7, CSTA, CSTB, CTLA4, CTNNBIP1, CTSB, CTSC, CTSH, CTSW, CUL9, CXADR, CXCL13, CXCL14, CXCR6, CXXC5, CYB5A, CYB5R1, DAPL1, DBI, DCN, DDX17, DDX60, DDX60L, DEFB1, DEGS1, DEGS2, DGCR6L, DMKN, DNAJB1, DNPH1, DRAP1, DSC1, DSC3, DSG1, DSP, DSTN, DUSP1, DUSP2, DUSP4, DYNLL1, EBPL, EDF1, EEF1A1, EEF1B2, EEF1G, EFNA3, EGR1, EIF2AK2, EIF3E, EIF3H, EIF3L, EIF5A, EIF6, ELL2, EMP2, ENO1, ENTPD1, EPHB6, EPHX3, EPSTI1, ERGIC3, ESD, FABP5, FAM162A, FANK1, FCER1G, FOS, FOSB, FOXP3, FURIN, FXYD3, FXYD7, GADD45A, GADD45B, GAMT, GATM, GBP1, GBP2, GBP4, GBP5, GFUS, GIPC1, GJB3, GK, GLRX, GLTP, GNG12, GNLY, GOLGA8A, GOLGA8B, GOLGB1, GOLIM4, GPAT3, GPNMB, GPR155, GPR55, GPX4, GRAMD1B, GSN, GSTA3, GSTA4, GSTM3, GSTP1, GTF3C1, GZMA, GZMB, GZMH, GZMK, HEBP2, HELB, HELZ2, HERC5, HES1, HEXIM1, HLA-DPA1, HLA-DPB1, HLA-DQA1, HLA-DQB1, HLA-DRA, HLA-DRB1, HMGN2, HNRNPH1, HOPX, HPGD, HS3ST6, HSPA1A, HSPA1B, HSPA6, HSPB1, HSPH1, HTATIP2, ICA1, ICOS, ID1, ID3, IER2, IER3, IFI16, IFI27, IFI35, IFI44, IFI44L, IFI6, IFIH1, IFIT1, IFIT2, IFIT3, IFITM2, IFITM3, IFNG, IKZF2, IL17A, IL17F, IL18, IL1R1, IL1R2, IL1RN, IL20RB, IL22, IL26, IL2RA, IL2RB, IL34, IMPA2, IMPDH2, IPCEF1, IRF4, ISG15, ISG20, ITGA1, ITGAE, ITM2B, ITM2C, ITPR1, JUN, JUNB, JUP, KCNK7, KCTD1, KDM6B, KIAA0319L, KLC3, KLF10, KLF5, KLF6, KLK1, KLK11, KLK8, KLRB1, KLRC1, KLRD1, KMT2A, KRT1, KRT10, KRT2, KRT81, KRT86, KRTDAP, LAD1, LAG3, LAIR2, LAMP1, LAMTOR4, LAP3, LAT2, LAYN, LDAF1, LDHA, LDLRAD4, LGALS3, LGALS7, LGALS7B, LGALS9, LGALSL, LIMA1, LITAF, LMNA, LMO4, LPIN2, LRRN3, LTB, LY6D, LY6E, LY6G6C, LYPD3, LYPD6B, MACF1, MAFB, MAFF, MAGEH1, MAL2, MALT1, MAP3K8, MATK, MB, MBD2, MDH2, METRNL, MGAT4A, MGST2, MIF, MKI67, MPST, MRPL23, MRPL43, MT1E, MT1X, MT2A, MT4, MX1, MX2, MYADM, MYC, N4BP1, N4BP2L2, NACA, NBAS, NCK2, NDUFB4, NDUFC1, NFKB1, NFKBIA, NFKBIZ, NKG7, NKTR, NMU, NPC2, NR4A1, NR4A2, NRARP, NSG1, NT5C3A, NUB1, NUCB2, NUPR1, OAS1, OAS2, OAS3, OASL, OLA1, OLFM2, PABPC1, PALMD, PARP14, PARP9, PBXIP1, PDE4A, PDIA6, PDLIM1, PDLIM4, PDZK1IP1, PEBP1, PERP, PGAM1, PGK1, PHB2, PHF11, PHGDH, PHLDA2, PIK3R1, PKM, PKP1, PKP3, PLAAT4, PLAC8, PLEKHA1, PLIN2, PLLP, PLP2, PLPP2, PLSCR1, PMAIP1, PMEPA1, POLR1D, PPA1, PPCS, PPDPF, PPIA, PPIC, PPM1K, PPP1R14B, PPP1R14C, PPP1R15A, PPP1R16A, PRDM1, PRDX6, PRF1, PRP4K, PRSS3, PRXL2A, PSMB9, PTMS, PTP4A1, PTPN13, PTRHD1, PTTG1, PYCARD, PYM1, RAB11FIP1, RAB13, RAB25, RAB27A, RAB4A, RAC1, RACK1, RAP1A, RASGEF1B, RASGRP1, RBP1, RBPJ, RDH10, REL, RESF1, RGCC, RGS16, RHOB, RHOD, RHOV, RIGI, RNF149, RNF213, RNH1, RSAD2, RSRP1, RTKN2, RTN3, RTN4, RUNX3, S100A11, S100A14, S100A16, SAMD3, SAMD9, SAMD9L, SAMHD1, SAT1, SBSN, SCCPDH, SCEL, SDC1, SEC11C, SEC61B, SELENOP, SELENOW, SELL, SERPINB5, SFN, SH2D2A, SH3GLB2, SH3YL1, SHFL, SLA2, SLC25A5, SLC25A6, SLC27A2, SLC7A5, SLPI, SMCHD1, SMDT1, SMIM3, SMS, SNRPD2, SNX3, SNX9, SOD1, SOX15, SOX4, SP100, SP110, SPAG16, SPCS2, SPINK2, SPINT2, SPOCK2, SPRY1, SRRM2, STAM, STAP2, STARD10, STAT1, STAT2, SULT2B1, SURF4, SYNE2, SYTL2, SYTL3, TACSTD2, TAMALIN, TBC1D4, TCEA3, TCEAL4, TCF7, TECR, TESC, THEM5, TIGIT, TIMM8B, TIMP1, TINCR, TMED3, TMEM134, TMEM141, TMEM154, TMEM219, TMEM238, TMEM256, TMEM40, TMEM45A, TMEM54, TMEM79, TNF, TNFAIP8, TNFRSF18, TNFRSF4, TNFRSF9, TNFSF10, TNFSF14, TNFSF9, TNS3, TOMM7, TOP2A, TPD52, TPI1, TPPP3, TRAF3, TRIM22, TRIM29, TSHZ2, TSPO, TTC39C, TTN, TUBA4A, TUBB2A, TXN, TYMP, TYROBP, UBAC1, UBE2B, UBE2E1, UBE2E3, UBE2L6, UBR4, UCP2, UGP2, UQCRQ, USP18, VDAC2, VMP1, WFDC5, XAF1, XCL1, XCL2, XRN1, YBX3, YPEL5, ZBED2, ZBTB10, ZBTB38, ZC2HC1A, ZC3HAV1, ZEB2, ZFP36, ZFP36L2, ZG16B, ZNF683, ZNF706

Column: 41467_2025_64106_MOESM5_ESM.xlsx-human_mye_marker-gene
Genes (328): ABL2, AIF1, ALDH2, ALOX5, AQP9, AREG, ARPC3, ASPM, ATAD2, ATF5, ATP1B1, AXL, BANK1, BASP1, BATF, BCL11A, BCL2, BCL2A1, BID, BIRC3, BIRC5, BTG1, BTG2, C12orf75, C1QA, C1QB, C1QC, C5AR1, CCDC34, CCDC50, CCL17, CCL20, CCL22, CCL3, CCL3L1, CCL4L2, CCR7, CD14, CD1A, CD1C, CD1E, CD2, CD207, CD300E, CD37, CD3D, CD3G, CD40, CD44, CD48, CD69, CD79A, CD79B, CD80, CD83, CDC42EP3, CDCA5, CDK1, CDKN3, CEBPB, CEBPD, CENPF, CENPM, CEP55, CLDN1, CLEC10A, CLEC4C, CLIC3, CLSPN, COTL1, COXFA4L3, CPVL, CRYBG1, CSF1R, CSF2RA, CSF2RB, CST3, CST7, CXCL1, CXCL10, CXCL13, CXCL16, CXCL2, CXCL3, CXCL8, CXCL9, DAPP1, DBI, DNAJA4, DNAJB1, DSP, DUSP1, DUT, EBI3, EIF4A3, EREG, ERN1, EZR, F13A1, FCER1A, FCGBP, FCGR2A, FCGR3A, FCN1, FFAR2, FGL2, FILIP1L, FOS, FSCN1, FTH1, FTL, G0S2, GADD45A, GADD45B, GDI2, GNLY, GPR137B, GPR157, GPR183, GRINA, GSN, GTSE1, GZMA, GZMB, H4C3, HAMP, HAVCR2, HCAR2, HCAR3, HERPUD1, HLA-DPA1, HLA-DPB1, HLA-DQA2, HLA-DQB1, HLA-DQB2, HLA-DRA, HLA-DRB5, HMGB1, HMGB2, HNRNPU, HOPX, HPGDS, HSP90AA1, HSP90AB1, HSP90B1, HSPA1A, HSPA1B, HSPA6, HSPB1, HSPD1, HSPE1, HSPH1, ID3, IDO1, IER3, IER5, IFI44L, IFITM2, IFITM3, IL18, IL1A, IL1B, IL1R1, IL1RN, IL32, IL3RA, IL4I1, IL7R, INHBA, INSIG1, IRF1, IRF4, IRF7, IRF8, IVNS1ABP, JCHAIN, JUN, JUND, KIF11, KLF2, KLRB1, KNL1, LAD1, LAMP3, LCP2, LDLRAD4, LGALS2, LILRA4, LILRB4, LMNA, LRRFIP1, LST1, LTB, LTC4S, LYZ, MAD2L1, MAFB, MAFF, MAP1A, MARCKS, MARCKSL1, MEF2C, MIF, MKI67, MMP12, MMP9, MS4A1, MS4A6A, MS4A7, MT2A, MTHFR, MZB1, NAMPT, NCAPG, NCOR2, NDC80, NDRG2, NKG7, NLRP3, NOPCHAP1, NRP2, NUB1, NUSAP1, OLR1, P2RY13, PARP14, PCLAF, PCNA, PFDN5, PGM2L1, PHACTR1, PHLDA2, PKIB, PKIG, PLAC8, PLAUR, PLEK, PLEK2, PMAIP1, POU2F2, PPA1, PPIF, PPP1R14A, PPP1R14B, PPP1R15A, PRDM2, PRDX1, PSAP, PTGDS, PTGS2, PTMS, PXDC1, QPRT, RAB11FIP1, RALA, RALGPS2, RAPH1, RASSF4, RGS10, RNASE1, RORA, RRAD, RRM2, RUBCN, S100A10, S100A11, S100A8, S100A9, S100B, SAT1, SELL, SERPINA1, SERPINB1, SERPINF1, SGK1, SH3BGRL, SINHCAF, SLC15A4, SLC18A2, SLC20A1, SLC25A37, SLC5A3, SMPD3, SOD2, SOX4, SPAG9, SPI1, SPIB, SRGN, STMN1, SWAP70, TACSTD2, TBC1D4, TCF4, TGFBI, THBD, THBS1, TIMP1, TK1, TMEM106C, TMEM14B, TMEM14C, TMEM176B, TNF, TNFAIP2, TNFAIP6, TNFRSF13B, TNFRSF13C, TNFSF9, TOP2A, TPM2, TPX2, TSPAN13, TSPO, TUBA1A, TUBA1B, TUBB, TXN, TYMS, UBE2C, UBE2T, UGCG, VCAN, VEGFA, ZFAND2A, ZFAT, ZNF331, ZWINT

Column: 41467_2025_64106_MOESM8_ESM.xlsx-Figure_2-Unnamed_1
Genes (6): CCL22, CCL3, CXCL2, S100A8, S100A9, VEGFA

Column: 41467_2025_64106_MOESM8_ESM.xlsx-Figure_S2-Unnamed_1
Genes (12): CCL20, CCL4, CCL5, CXCL1, CXCL2, IL6, MMP9, S100A8, S100A9, TNF, TNFSF12, VEGFA
